Paper: PMC2848338 (part 2 of 2)
Gene lists read by software from the paper's tables and supplementary files (Rummagene). Names were converted to human gene symbols, whatever the organism studied; row order is not kept.

Column: 13277_2009_12_MOESM1_ESM.xls-Supplementary_Table_1-Unnamed_7
Caption: experimental setting, by searching the NCBI PubMed database. Cancer-related experiment-derived gene sets included: proliferation [**1**]  Cancer-related gene sets for GSEA analysis (XLS 192 kb)
Genes (66): ADRM1, BIRC5, CCNA2, CCNB1, CCT6A, CDC20, CDC6, CDKN3, CEBPG, CENPA, CKS1B, CKS2, COL1A2, CTSL, CXCL9, DLGAP5, DPM1, EIF2S2, EZH2, FOXM1, GAS6, GCLM, GGH, GPSM2, H2AX, H2AZ1, HMGB2, IFI30, ILF2, KIF14, KIF23, KIF2C, KPNA2, MAD2L1, MCM2, MCM3, MCM6, MELK, MTHFD2, MYBL2, NCAPD2, NCAPH, NME1, NUDT1, PCLAF, PCNA, POLR2K, PRDX4, PSMB7, PSMD14, PSMD2, RAD21, RFC4, RPA3, SEC61B, SLC16A1, SLC7A5, SSBP1, TAP1, TMSB10, TOP2A, TRIP13, TUBB, UBE2C, UBE2S, YBX1

Column: 13277_2009_12_MOESM1_ESM.xls-Supplementary_Table_1-Unnamed_8
Caption: experimental setting, by searching the NCBI PubMed database. Cancer-related experiment-derived gene sets included: proliferation [**1**]  Cancer-related gene sets for GSEA analysis (XLS 192 kb)
Genes (20): ALAS2, ANG, ANGPTL4, ARNT2, BNIP3, CREBBP, EDN1, EGLN2, EP300, EPAS1, EPO, HIF1A, HSP90B1, MB, MT3, PDIA2, PML, PRKAA1, SOD3, VEGFA

Column: 13277_2009_12_MOESM1_ESM.xls-Supplementary_Table_1-Unnamed_9
Caption: experimental setting, by searching the NCBI PubMed database. Cancer-related experiment-derived gene sets included: proliferation [**1**]  Cancer-related gene sets for GSEA analysis (XLS 192 kb)
Genes (79): ALCAM, ALDOA, ALDOC, BNIP3, C3, CACYBP, CAPG, CASP8AP2, CAVIN3, CFH, COL4A5, COX20, CSRP3, DDX3X, DEK, EGLN1, EIF3A, ENO1, ESF1, FMR1, GALK1, GBP4, GPI, GRHPR, GYS1, H2AC18, H3C3, HELLS, HIGD1A, HK2, HMGB2, HNRNPH1, HNRNPM, HSPA1L, KDELR3, KIF5B, KITLG, KLRK1, KRT17, KTN1, LDHA, LGALS3, LUC7L3, NDRG1, NDUFV3, NOP58, NUS1, P4HA2, PDK1, PFKL, PFKP, PGK1, PGM1, PLAGL1, PLEC, PSIP1, REV3L, RHOA, RNPEPL1, ROCK2, SH3BGRL, SLC6A2, SMARCA5, SMC2, SMC3, SMC4, SPRR1A, SRSF5, SSR3, TAF1D, TCEA1, TMPO, TPI1, TPM4, TPR, UPF3B, USE1, WSB1, ZMYM6

Column: 13277_2009_12_MOESM1_ESM.xls-Supplementary_Table_1-Unnamed_10
Caption: experimental setting, by searching the NCBI PubMed database. Cancer-related experiment-derived gene sets included: proliferation [**1**]  Cancer-related gene sets for GSEA analysis (XLS 192 kb)
Genes (98): ACVRL1, ADGRB1, ADGRB2, ADGRB3, AGGF1, AMOT, ANG, ANGPT1, ANGPT2, ANGPTL3, ANGPTL4, ANGPTL6, ANPEP, ARHGAP22, ARHGAP24, ATP5IF1, BMP4, BTG1, C1GALT1, CANX, CCN2, CEACAM1, COL15A1, COL18A1, COL4A2, COL4A3, CSPG4, CXCL8, DDX47, DLL4, EGFL7, ELK3, EMCN, ENPEP, EPAS1, EPHB4, ERAP1, ERBB2, EREG, FGF1, FGF2, FGF6, FGF9, FOXO4, HAND1, HAND2, HTATIP2, IL17F, IL18, JAG1, KDR, KLF5, KLK3, KRT1, MMP19, MYH9, NAA15, NPPB, NPR1, NRP1, NRP2, NUCLEOLIN, NUS1, PF4, PGF, PLG, PLXDC1, PML, PROK1, PROK2, RHOB, RNH1, ROBO4, RUNX1, S100A7, SCG2, SERPINE1, SERPINF1, SH2D2A, SHB, SPHK1, SPINK5, STAB1, TBX4, TEK, TGFA, TGFB2, THBS1, THY1, TMPRSS6, TNFAIP2, TNFRSF12A, TNFSF12, TNNI3, VEGFA, VEGFC, VEGFD, VEZF1

Column: 13277_2009_12_MOESM1_ESM.xls-Supplementary_Table_1-Unnamed_11
Caption: experimental setting, by searching the NCBI PubMed database. Cancer-related experiment-derived gene sets included: proliferation [**1**]  Cancer-related gene sets for GSEA analysis (XLS 192 kb)
Genes (56): ANXA7, ATP5PO, ATP6V1G1, CAMK2D, CDK2AP1, CKS2, CLTA, COL7A1, DARS1, DHX15, EIF3M, FAH, FOS, GCDH, GMPS, GNAI1, GPI, GSC2, GTF2A2, H2AZ1, H2AZ2, HECW1, HMGN1, HMGN4, HNRNPA2B1, ITGB4, ITM2A, JADE2, LCAT, LONP1, MCM6, MDH1, NAPG, NDUFB6, NRGN, PDS5A, PFN2, PIK3R1, PLXNA2, PRODH, PSMB1, PTP4A2, RBMXL2, RND3, RPA3, SEMA3C, SET, SIPA1L1, SMYD2, SOD1, STUB1, STXBP1, SURF4, THBS1, VAPA, ZNF217

Column: 13277_2009_12_MOESM1_ESM.xls-Supplementary_Table_1-Unnamed_12
Caption: experimental setting, by searching the NCBI PubMed database. Cancer-related experiment-derived gene sets included: proliferation [**1**]  Cancer-related gene sets for GSEA analysis (XLS 192 kb)
Genes (516): ADA, AFP, AIM2, AIRE, AMBP, ANXA11, APLN, APOBEC3F, APOBEC3G, AQP9, ARHGDIB, ATL1, ATL2, ATP6V0A2, AZGP1, B2M, BCAP31, BCL10, BCL2, BCL3, BCL6, BLNK, BPI, BPIFA1, BST1, BST2, BTLA, C1QA, C1QB, C1QBP, C1QC, C1R, C1S, C2, C4A, C4B, C4BPA, C4BPB, C5AR1, C6, CBLB, CCL1, CCL11, CCL13, CCL14, CCL15, CCL16, CCL17, CCL18, CCL19, CCL2, CCL20, CCL21, CCL22, CCL23, CCL24, CCL25, CCL26, CCL27, CCL28, CCL3, CCL3L1, CCL4, CCL4L2, CCL5, CCL7, CCL8, CCR1, CCR2, CCR4, CCR5, CCR6, CCR8, CCR9, CD14, CD164, CD180, CD1A, CD1D, CD1E, CD209, CD22, CD24, CD244, CD27, CD274, CD276, CD28, CD4, CD40, CD40LG, CD46, CD55, CD59, CD6, CD7, CD70, CD74, CD79B, CD80, CD83, CD86, CD8A, CD8B, CD96, CEACAM8, CEBPB, CEBPG, CERT1, CFI, CHIA, CHIT1, CHST4, CHUK, CIITA, CLEC10A, CLEC4A, CLEC4C, CLEC4D, CLEC4E, CLEC4M, CLEC5A, CLEC6A, CLEC7A, CLNK, CLU, CMKLR1, CNIH1, CNR2, COLEC12, CR1, CR2, CRH, CRHR1, CRISP3, CSF2, CSF3, CST7, CTLA4, CTSC, CTSG, CTSS, CTSW, CX3CL1, CXCL1, CXCL10, CXCL11, CXCL12, CXCL13, CXCL14, CXCL2, CXCL3, CXCL5, CXCL6, CXCL8, CXCL9, CXCR4, CYSLTR2, DBNL, DCLRE1C, DEFA1, DEFB1, DEFB118, DEFB127, DHX58, DMBT1, DPP4, DPP8, EBI3, EDA, EIF2AK2, ELP1, ERAP1, EREG, ETS1, EXO1, EXOSC9, F3, FAS, FASLG, FCAR, FCER1A, FCER1G, FCGR1A, FCGR2A, FCGR2B, FCGR2C, FCGR3A, FCGR3B, FCGRT, FCMR, FOXP3, FTH1, FYB1, GBP1, GBP2, GBP3, GBP5, GBP6, GBP7, GEM, GJB6, GPI, GPR183, GPR65, GPSM3, GTPBP1, GZMA, HAMP, HFE, HLA-A, HLA-B, HLA-C, HLA-DMA, HLA-DMB, HLA-DOA, HLA-DOB, HLA-DPA1, HLA-DPB1, HLA-DQA1, HLA-DQA2, HLA-DQB1, HLA-DQB2, HLA-DRA, HLA-DRB1, HLA-DRB3, HLA-DRB4, HLA-DRB5, HLA-E, HLA-F, HLA-G, HRH2, ICOS, ICOSLG, IDO1, IFI16, IFI27, IFI30, IFI35, IFI6, IFIH1, IFIT1, IFIT1B, IFIT2, IFIT3, IFIT5, IFITM1, IFITM2, IFITM3, IFNB1, IFNG, IFNK, IFNL1, IGL, IGLL1, IGSF6, IK, IKBKE, IKBKG, IL10, IL10RB, IL12B, IL13, IL15, IL16, IL17A, IL17B, IL18, IL18BP, IL18R1, IL18RAP, IL19, IL1A, IL1B, IL1R1, IL1R2, IL1RAP, IL1RN, IL2, IL20, IL22, IL23A, IL23R, IL24, IL26, IL27RA, IL2RA, IL2RG, IL3, IL31, IL31RA, IL32, IL33R, IL36A, IL36B, IL36G, IL36RN, IL37, IL38, IL4, IL4R, IL5, IL6, IL6R, IL6ST, IL7, IL7R, IL9, IRF1, IRF2, IRF7, IRF8, IRF9, ISG15, ITGAD, JCHAIN, KIR2DL1, KIR2DL2, KIR2DL3, KIR2DS1, KIR2DS2, KIR2DS5, KIR3DL1, KIR3DS1, LAIR1, LAT, LAT2, LAX1, LCP2, LIF, LILRA1, LILRA2, LILRA3, LILRA4, LILRB1, LILRB2, LILRB3, LILRB4, LILRB5, LIME1, LST1, LTA, LTB, LTB4R, LTBR, LTF, LY75, LY86, LY9, LY96, MADCAM1, MAP4K2, MARCHF8, MASP1, MASP2, MAVS, MBP, MICA, MICB, MNDA, MNX1, MR1, MS4A1, MS4A2, MX1, MX2, MYD88, NCF4, NCR3, NCR3LG1, NECTIN1, NFIL3, NKX2-3, NOTCH1, OAS1, OAS2, OAS3, OASL, OLR1, OPRD1, OPRK1, ORAI1, OSM, OTUB1, PAG1, PAX5, PDCD1, PDCD1LG2, PF4, PF4V1, PGLYRP1, PGLYRP2, PGLYRP3, PGLYRP4, PIK3R1, POLR1G, POMP, POU2AF1, POU2F2, PPBP, PRELID1, PRG2, PRG3, PRKCD, PRKRA, PSMB10, PSMB8, PSMB9, PSME1, PSME2, PTAFR, PTGDR2, PTGER4, PTMS, PXDN, RAET1E, RAET1G, RAET1L, RAG1, RFX1, RFXANK, RGS1, RIGI, RNASE7, RNF112, RNF125, S100A7, S1PR4, SAMHD1, SARM1, SCGB1D4, SECTM1, SEMA3C, SEMA4D, SEMA7A, SERPINB4, SERPING1, SFTPD, SIT1, SKAP1, SLA2, SLC11A1, SMAD3, SP2, SPINK5, SPN, SPON2, SQSTM1, ST6GAL1, STAP1, STAT5A, STAT6, TAP1, TAP2, TAPBP, TBK1, TBX21, TCF12, TCF7, TENM1, TGFB2, TIRAP, TLR1, TLR10, TLR2, TLR3, TLR4, TLR5, TLR6, TLR7, TLR8, TLR9, TNF, TNFAIP1, TNFRSF11A, TNFRSF13B, TNFRSF13C, TNFRSF14, TNFRSF17, TNFRSF4, TNFRSF9, TNFSF10, TNFSF11, TNFSF12, TNFSF12-TNFSF13, TNFSF13, TNFSF13B, TNFSF14, TNFSF15, TNFSF18, TNFSF4, TNFSF8, TNFSF9, TOLLIP, TRAF6, TRAT1, TRB, TREM1, TREM2, TRG, TRIM22, TRPM4, TWF2, ULBP1, ULBP2, ULBP3, VAV1, VIPR1, VPREB1, VTN, WAS, XBP1, XCL1, XCL2, ZAP70, ZEB1

Column: 13277_2009_12_MOESM1_ESM.xls-Supplementary_Table_1-Unnamed_13
Caption: experimental setting, by searching the NCBI PubMed database. Cancer-related experiment-derived gene sets included: proliferation [**1**]  Cancer-related gene sets for GSEA analysis (XLS 192 kb)
Genes (57): AIF1, AXL, C1QA, C1QC, C4A, CCL2, CCL3, CCL4, CCL5, CCND1, CD5L, CD81, CD83, COL13A1, CRABP1, CTSB, CTSL, CXCL10, DAPK3, FABP4, FABP5, FCN1, FOLR2, H2AC18, HBE1, HDAC6, HLA-DMA, IFIT3, IGF2R, IGFBP4, IL11RA, IL1B, IRF7, LBP, LPL, LST1, LY6E, MFGE8, MIF, MMP12, P2RY2, PLAUR, PLTP, PMP22, RHOB, RHOC, SDC1, SEMA4D, SERPINH1, SLPI, SPINT1, TBX6, TGFBI, TIMP1, TNF, TNFRSF1B, UCP2

Column: 13277_2009_12_MOESM1_ESM.xls-Supplementary_Table_1-Unnamed_14
Caption: experimental setting, by searching the NCBI PubMed database. Cancer-related experiment-derived gene sets included: proliferation [**1**]  Cancer-related gene sets for GSEA analysis (XLS 192 kb)
Genes (258): ACCS, ADAMTS1, ADD3, ADGRA2, AIMP2, APOD, APP, ARHGAP12, ARHGEF3, ATP6V0A1, AXIN2, BBC3, BCCIP, BCL6, BHLHE40, BLTP1, BRCA2, BRIP1, C1S, CAMLG, CBX1, CCNG2, CCNL2, CCT5, CDC14B, CDCA4, CDK2, CDKN1A, CDKN1C, CHEK1, CKLF, CLCN6, CLIC2, CNTNAP1, COPS6, CORO1C, COTL1, COX17, CPAP, CPQ, CRTAP, CSF1, CST3, CTNS, CTSF, CYP27A1, DCK, DCLRE1B, DHFR, DNM1, DPP7, DPYSL2, DUSP22, DUT, EBNA1BP2, EEF1E1, EIF4EBP1, EIF4G1, ELOC, EMC1, EMP2, ENO1, EPHB1, EZR, F10, F3, FABP3, FADS1, FADS2, FAM171B, FCGRT, FDPS, FLNC, FYCO1, FYRD1, GABARAPL1, GABBR1, GATM, GGH, GLRX3, GLS, GNG11, GPLD1, GSN, H2AZ1, HAS2, HDAC5, HECA, HMGB1, HMGCS1, HMGN2, HNRNPA2B1, HNRNPR, ID2, ID3, IDI1, IFRD2, IGBP1, IL1R1, IL6ST, IL7R, IMP4, INSIG1, IPO4, ITGA6, ITPKB, JAG1, KHNYN, KIT, KLHL5, LDB1, LDLR, LIPA, LMNB2, LOXL2, LPIN1, LRIG2, LRP1, LSM3, LSM4, LSS, LUM, LYAR, MAF, MAN1A1, MAP3K8, MAPRE1, MBP, MCM3, MCM7, MEF2D, MET, MFGE8, MKKS, MNAT1, MRPL12, MRPL37, MRPS16, MRPS28, MSMO1, MSN, MT1F, MT3, MTHFD1, MVD, MXI1, MYBL1, MYBL2, MYCBP, MYL6, NCOA3, NHP2, NLN, NME1, NOP16, NUDT1, NUP107, NUP58, NUTF2, NYNRIN, OSBPL8, PA2G4, PAICS, PBXIP1, PCSK7, PDAP1, PDK2, PFKP, PFN1, PITPNC1, PKIG, PLA2R1, PLAAT4, PLAUR, PLD3, PLG, PLOD2, PLXNB1, PNN, POLE2, POLR3K, POR, PPIH, PRUNE2, PSMA7, PSMC3, PSMD12, PSMD14, PSMD2, PTPRU, PTS, RBM14, RBMX, REV3L, RFC3, RNASEH2A, RNF138, RNF41, RPN1, RRM2B, RUVBL1, SATB1, SCD, SDC1, SELENBP1, SERPING1, SFTPB, SLC16A1, SLC25A5, SLC35E2B, SLC40A1, SLC5A3, SLPI, SMS, SMURF2, SNRNP70, SNRPA, SNRPA1, SNRPB, SNRPC, SNRPD1, SNRPE, SQLE, SQOR, SRM, SRSF2, SSR3, STK17A, SVIL, TAGLN, TFPI2, TIMP2, TNFAIP2, TNFRSF12A, TNFSF12, TNXB, TOMM40, TP53INP1, TPI1, TPM1, TPM2, TRA2B, TRIM22, TUBA4A, TUBG1, UAP1, UBE2J1, UMPS, VAMP4, VDAC1, WBP2, WSB1, WSB2, WTAP, ZNF106, ZNF219, ZNF83, ZNRD2

Column: 13277_2009_12_MOESM1_ESM.xls-Supplementary_Table_1-Unnamed_15
Caption: experimental setting, by searching the NCBI PubMed database. Cancer-related experiment-derived gene sets included: proliferation [**1**]  Cancer-related gene sets for GSEA analysis (XLS 192 kb)
Genes (97): ACKR3, ACTN4, ADA, ADSS2, AMD1, ARHGEF1, ASNS, ATF3, ATP1A1, B2M, BCL3, BCL6, CCN2, CD68, CDH1, CDH15, CDH2, COL6A1, COL6A2, CTSH, CTSZ, CXCL1, CXCL5, CYP1B1, DAB2, DCN, DDR2, DUSP1, EGR1, EGR2, EPCAM, F3, FBP2, FLNA, FMO1, FOSB, GALK1, GAS1, GBP3, GRB7, HIF1A, HMMR, HTRA1, IFIT1, IFITM3, IL11, INHBA, IRF6, IRF7, ISG15, ITGB5, ITPR1, JUP, KITLG, KLF2, MMP12, MMP13, MMP2, MTHFD2, MYH9, NNT, NUMB, PADI2, PCOLCE, PDGFRA, PDGFRB, PHGDH, PKP1, PLA2G7, PMP22, PPIC, PROCR, PTGS1, RARA, RNASET2, RRAS, S100A8, SDC2, SERPINB5, SGK1, SLC3A2, SLPI, SNAI1, SPARC, SRM, STAT1, STAT5A, TGFB3, TGM2, THBS1, TIAM1, TIMP3, TNC, UPP1, VAMP8, VIM, VLDLR

Column: 13277_2009_12_MOESM1_ESM.xls-Supplementary_Table_1-Unnamed_16
Caption: experimental setting, by searching the NCBI PubMed database. Cancer-related experiment-derived gene sets included: proliferation [**1**]  Cancer-related gene sets for GSEA analysis (XLS 192 kb)
Genes (55): AGGF1, ANKS1A, ARIH1, ATP6V1B2, CA8, CD96, CHN1, DNER, DOLK, EMP1, ENPP2, FABP7, FANCG, FMNL2, FST, FXYD3, FZD7, GAB1, GC, HMGN1, HMGN5, IL13RA2, JPT1, LGALS8, LONRF1, LRP2BP, MCUB, MEF2C, MGLL, MLLT11, NOP56, PLAUR, PRPS2, PRR13, PTN, QPCT, RNFT2, RPS6KA2, RPS7, RTL8C, RYBP, SERPINA3, SERPINA5, SMIM3, SNAI2, SPOCK1, SYNJ2, TBXAS1, TMEM106C, TSC22D1, VWA5A, WWTR1, XRN1, ZNF197, ZNF415
